Gene lists read by software from the paper's tables and supplementary files (Rummagene). Names were converted to human gene symbols, whatever the organism studied; row order is not kept.

Genes (81): RPS6KA1, CD46, ANXA2, ACO2, KRT1, DPYSL3, CNOT12, HSPA5, GIPC1, CORO1C, PCYT1A, KPNA3, DNAJB1, GLRX3, MRPL15, MRPS22, MYO1C, AK2, CSNK2B, TXNDC12, DIP2B, INF2, MRPL28, LLGL2, DYNLRB1, SLC2A1, CORO2A, MRPL45, EIF4E, OAT, MRPL39, DTX3L, DNAJA2, NFKB1, AAK1, SNX5, AGR2, SACK1B, CIAO2B, GEMIN5, FDXR, SACK1H, FKBP8, MYL12A, GIT1, MOB1A, RPA2, ARPC1A, PDCD4, SCCPDH, PRDX1, CSNK1A1, HPGD, CALR, TMEM41B, IRF2BP2, HYOU1, SVIL, GAPVD1, CNN2, EEF1D, AP1M2, MISP, CORO1B, ECI2, YTHDF2, STK26, ACADVL, TIMM13, SOD2, SNX2, CLIC4, MRPL48, PHLDA3, COPS3, STXBP3, CALU, AKAP13, TJP1, ACADM, PLS3
Column: mmc7.xlsx-Comparison_TRANSPIRE_x_nnet-Gene_name
Caption: translocating proteins detected by both TRANSPIRE and the neural networks can be found in **Data S6**  Data S6. Comparison of neural networks and TRANSPIRE results, related to Figure 4Comparison of the classifications obtained from the TRANSPIRE and neural network algorithm (tab 1) and enrichment analysis of protein set (tab 2)

Genes (40): CLDN7, TSPAN14, SP100, HINT3, UQCC2, PPP1R2, ELF3, PSME4, UBE4A, MRPL54, GRB2, GLA, NOL3, ARF4, SFXN2, RELB, CD58, CDC50A, TIA1, ZC3H18, MESD, PALM, OXCT1, DDX19B, SPECC1L, THOC3, ALAD, CDK2, ACE2, C6orf120, PHF14, UQCR10, FECH, KEAP1, CARS2, ZRANB2, MARK3, NDUFV3, ITGB5, RHBDL2
Column: mmc9.xlsx-Control-exclusive-Unnamed_2
Caption: Additionally, the lists of proteins exclusively present in one biological condition are provided in **Data S8**  Data S8. Proteins exclusively present in one condition, related to Figure 8Proteins exclusively present in one biological condition in the spatial proteomics data set

Genes (9): IKBKB, BAZ1A, ARL2, SOWAHC, CCDC137, NUP160, TPD52L1, UBE2K, ACSL1
Column: mmc9.xlsx-UVA-exclusive-Unnamed_2

Genes (1597): CTNNBL1, XPO1, UTRN, CAP1, ACIN1, SPAG9, USP7, DLD, ATP1A1, COX6B1, TAGLN2, LETM1, SRSF5, SNW1, HLA-A, ABCC1, DPY30, CCDC47, ATP5PF, SRSF7, SUCLG1, ANXA1, COX5B, RPS23, GEMIN5, DDX17, ITGA3, CCT5, ANO1, COPG1, NDUFB4, HMGB2, MRPS23, SPTLC1, ODR4, CNN2, CDV3, CAST, COL17A1, HSPE1, PRPF8, NCSTN, CSE1L, COPB1, RBM14, MVP, RABL6, CAPNS1, TBC1D10B, CCT8, SEC11A, ATP5PB, ERMP1, SLTM, SSBP1, GRN, NCBP1, PPP1CB, ERLIN1, ATP6V1B1, SRPRB, TJP2, EIF3D, HDAC1, ZC3HAV1, SEC61A1, DSP, RNF213, NELFE, PABPN1, STK3, CS, TAP2, CSRP1, FARSA, SOD1, PSMD12, EPCAM, NSDHL, VAMP8, TRA2B, GRPEL1, COPE, EIF2AK2, NPTN, CNOT1, ARL6IP5, HNRNPH2, FERMT1, CNN3, G3BP1, INF2, RPS13, ITGAV, SGPL1, NME2, PDHA1, TXLNA, SCAMP2, ETF1, HNRNPA3, TUBA4A, PSMD2, THEM6, EIF5B, GORASP2, PARVA, H1-5, SUB1, PSMD13, MAPK1, PLXNA2, CD44, ANXA8, DRG1, PKP2, SERBP1, CAND1, PSAT1, MAOA, ARCN1, UFL1, PLS3, MYO1E, ARPC5L, MCM2, NDUFS8, UBR4, AP2B1, ANK3, BCAM, SF1, RPL13, HNRNPUL1, ANXA7, COX7C, USP14, CHTOP, PTBP3, CD59, HIP1R, LAMTOR1, FKBP15, SLC1A5, AK2, TM9SF4, PRPF19, ALDH1A3, CPT1A, RPS28, CSDE1, ECI2, PPFIBP2, PKP1, THRAP3, YWHAZ, MYH14, VPS16, GANAB, COG4, SRC, PABPC4, SSB, RAN, WASL, MRPL37, XRCC6, CALR, PEBP1, LYPLA2, PLCB3, MRPL49, PPP2R2A, AP2A2, ATXN2L, TBC1D2, LPP, SRPRA, ATAD1, NAP1L4, IVL, FBLIM1, TIMM50, CD2AP, SLC3A2, PTBP1, EXOC1, ETFB, NCKAP1, COPA, TPI1, TOMM34, PRPS2, NECTIN1, DDX46, ALDOC, PRXL2A, PYGB, SRI, PSMD3, RAB5C, SSRP1, SRSF10, PYGL, LYPLA1, PCYT1A, ATP5F1C, PHGDH, CHMP6, NNT, DPM1, DSC3, HSPA5, GSR, CTSB, RPS3A, TJP3, HDGF, UBAP2L, UFM1, RPL19, H1-2, FKBP11, PPP1R8, STK26, ACACA, ACOT7, NDUFA9, ADAM15, FDXR, BUD31, PFDN5, IDH3B, CNPY2, DYNC1LI2, EPN1, GALNT7, EIF4A3, MRRF, PDIA4, CSK, CDC42BPB, RPS18, NDRG3, GDI2, HMGB3, TTLL12, NUFIP2, RPL14, CDC42, NMT1, DDX47, SQSTM1, SNX3, ITCH, CYC1, GSTP1, TFRC, CHMP4B, H1-3, NOP56, NPEPPS, XPO7, WDR5, MAPRE2, IGBP1, ARFGAP2, GPD2, TCEA1, DNAJC2, PLIN3, PBDC1, SET, PIGK, EIF4E, PCK2, LASP1, TMX1, APOO, RPN1, ACTR1A, ESYT2, TPD52L2, ILF3, PARK7, STK39, ITGA2, RPL36, TRAFD1, NUP93, PSMD1, RAB8A, ARFIP1, ERP44, CORO1C, MSH6, RHOA, TRIM16, P4HB, CNDP2, TRA2A, MYO18A, RTN4, HSD17B12, EPS8L2, RPL3, LMAN1, PLP2, CPT2, PPP1CA, CLTC, EMC2, SPTAN1, RBM25, RAB35, TNPO1, ERH, ADAR, STXBP2, NTPCR, BANF1, PTGES, SNX2, SCO1, IMMT, ARPC4, SNRNP200, AARS1, NAA15, PRKCI, NDRG1, RACK1, MRPL13, STT3A, CLTB, COMT, GAPVD1, PABPC1, GART, EIF4H, RAB3GAP2, RDX, GOLGA3, GLG1, BAG6, AAK1, ATP6V1E1, RPL35, PPME1, HNRNPF, IARS1, DLAT, ACAA1, ARPC1B, CD9, LGALS7, RPL5, MYL6, ITGB4, LMO7, FLOT2, PHB2, SRSF1, YWHAQ, AIP, PRDX2, RAP2B, EIF3E, MYO1C, MANF, EFHD2, DNM1L, NDUFA7, DNAJA2, CKAP4, SMC4, HNRNPC, DNAJC3, RCN1, DPYSL3, HIBADH, OSBP, NAMPT, CYFIP1, ATP6V1B2, BTF3, ENAH, DDX39B, DNAJC9, SLC25A10, MTPN, EFTUD2, SUCLG2, DDX6, PLEC, DBT, RPL12, EIF3M, MAVS, NSF, EIF3K, SNRPD3, MRPL50, RPL21, CAPN2, DGKA, DCPS, RALA, LMNB1, EIF3G, VPS29, BAG3, OLA1, SMC3, RPL34, ARHGDIA, LAMP1, TSR1, MACF1, RPL13A, GNA11, PPP1R12A, FASN, MYOF, UQCRH, SH3BP1, ATP6V1H, MYBBP1A, OSTF1, NPC1, PRPF4, RPL18, MOGS, ACAP1, EIF4A2, RAB7A, PFKP, SNRPD2, PPIF, DECR1, KPNA3, GNG12, ATP6V1A, EIF4A1, ARHGDIB, TARS1, PRKAR2A, TAOK3, WDR1, MYH9, RPL10, IARS2, CORO1B, MRPL45, HNRNPL, SF3B5, HSPA9, GCLM, FHL2, PML, RPA1, ADRM1, PMPCB, TXN, VARS1, CORO2A, ATP5F1A, LBR, UBA1, RPS27, PGAM5, HPGD, YWHAB, CSNK2B, CRIP2, PPT1, PSMB6, SCP2, EVPL, PGAM1, COPS4, ASS1, SF3B3, RPL7A, STAU1, YTHDF2, PSMD14, CHLSN, UBXN4, SH3GLB1, EIF2S2, SNRPD1, USP10, M6PR, TARDBP, NTMT1, SSR3, ELOC, EDF1, PLCD3, ATP5F1D, NPC2, COX5A, SVIL, LLGL1, METAP2, RBM4, RPL23, MRPL39, IST1, PARP9, GOLGB1, SDHB, IDH3G, NAP1L1, HSPA8, STIM1, ERBB2, CFL1, CTTN, RPS14, TAF15, SCCPDH, LUZP1, PSMA4, AP1M2, MCTS1, ALCAM, ILF2, PDIA6, SEC31A, CYRIB, ATP2A2, TPR, RPL28, EEA1, HLA-F, ACTN1, STX5, AIFM1, NDUFA5, ACSL3, ACTN4, RBX1, AP1B1, PCMT1, PYM1, XRN2, HADHA, PGLS, DIP2B, ECPAS, RPS15, MAP2K2, RBM39, PSMA7, RPN2, SNRNP70, RAB14, VDAC1, SAMM50, RTN3, DHX15, PDLIM5, MTHFD1L, YWHAE, ACTR3, MAP2K1, TMCO1, IPO7, CNPY3, RPS24, SPTBN1, AP1G1, SLC25A12, CRIP1, COPB2, ACLY, MIF, IRF2BP2, FKBP4, NIBAN2, PPP1R18, RANBP1, EXOC8, PPL, ITGA6, RPL38, GALNT2, GLO1, ALDH4A1, TAPBP, MRPS7, U2AF1, PSMA2, TIAL1, EIF3I, RUFY1, PTGES2, UBE2I, EMD, UBE2V1, EWSR1, PTRH2, PMVK, IGF2BP3, CA2, SMAD3, PACSIN2, TM9SF2, STX7, HSDL2, PSMD6, NUMA1, SCFD1, SUMF2, USP8, FAM162A, ARL1, EEF1D, NDUFS6, MAP2K3, AP3D1, TPM3, WASF2, RAB21, PDCD10, ALYREF, PSPC1, EIF3H, ACADVL, CARS1, EGFR, PRRC2C, NIT2, SERPINB5, KPNA2, STOML2, CPNE3, PGRMC1, CACYBP, PSMD4, SQOR, PODXL, QKI, SLC27A4, DNAJC11, EEF1A2, TES, RAB6A, CCT3, C6orf132, NAPA, DNAJC13, POLDIP3, RSL1D1, SLC25A3, HNRNPUL2, MISP, TOMM6, CAPZA1, UBA5, ALDH3A2, PRKRA, HRAS, AIMP2, RBM3, HLA-B, TXNDC12, RPS19, HNRNPA2B1, FSCN1, DNAJC8, CLUH, DDX19A, MFN2, GPI, RPL37A, ACO2, FXR1, MYDGF, NUP88, RPS17, RPL4, WIPF2, CKMT1A, ARHGAP1, CAVIN3, GSPT1, AHNAK2, IRF6, PSMB2, LRRC1, RPL35A, ARHGEF1, RPS6, LRPPRC, SMC1A, UBE2N, NDUFA6, GNAS, PSMB8, CLINT1, CIB1, RPS11, TPD52, LPCAT2, OTUB1, HSPD1, PAWR, DNAJB11, CD276, OAT, PPP1R7, FAU, RRBP1, SF3B2, KPNB1, TAP1, SFN, TMED7, RIC8A, FAM3C, TM9SF3, UCHL3, NDUFA13, PSMA3, CAMK2G, ERO1A, TMEM41B, ZDHHC5, HSPA4, ATP5MF, AP2A1, RPL31, APRT, SACK1H, SLC20A2, PSAP, MFF, BAIAP2, RECQL, ECHS1, KRT1, PPIB, KIAA1671, BRK1, SNCG, PTGFRN, GNB2, NCLN, CYB5B, NDUFB9, NOP58, H1-1, IDH3A, HUWE1, VAV2, U2SURP, HSPB1, H3-3A, RPL17, NDUFS5, NIBAN1, S100A16, NXF1, USO1, SOD2, PCYOX1, ARL8B, SFXN3, DYNLL1, ATP5PO, SLC25A13, RCC1, EHD1, RPA3, MAP4, PDAP1, ATL3, NDUFS2, PCNP, IPO9, USP5, RPL30, ASPH, U2AF2, SF3A3, MAGOH, DNAAF5, MCU, SRP72, CCT6A, TMX2, SF3B1, ABHD12, DSG3, SKP1, CCDC6, PLSCR1, RPLP2, RPS16, MICOS13, GIT1, VPS4B, VPS35, MYO1D, PSMA1, SHMT1, EIF4G2, ACAT1, DKC1, MCCC1, AHCY, TUBB8, CD47, CTNNA1, RAD23B, RPL26, DPYSL2, SLC25A22, PSMD5, ERP29, DENR, CLPX, PTK2B, RPLP1, MMP14, MRPL15, COASY, TMSB10, PRDX6, CPSF6, TACC2, RPS6KA1, F11R, NDUFV1, RHOT2, HNRNPR, EIF4B, ABCF2, TPT1, SRP9, VTA1, RBM8A, HSP90AB1, TOMM40, FBP1, ZFPL1, LMNA, GMPS, RPSA, SHMT2, FAM120A, PROM2, MRPL48, VDAC3, SDHA, AGR2, ARHGEF7, FUBP1, CCT7, PPP2CA, RPS7, EIF2S1, EIF4G1, IFI16, TRIP6, YKT6, BAIAP2L1, AUP1, MACROD1, SEPTIN10, SNX1, TCOF1, ATIC, PDCD4, DHRS1, TLN1, HMOX2, HADH, BUB3, VPS45, CCDC124, MDH1, TKT, MSN, C1orf116, MACROH2A1, COX4I1, IL18, SAFB2, MRPL12, SLC25A6, AKAP13, PSMC4, TFAM, EHD2, STAT3, APMAP, ARPC3, DCTN2, IPO4, TSFM, F3, ZYX, ARPC2, FLNA, S100A10, LUC7L3, NDUFA8, RBBP4, GNB1, GPNMB, EMC1, YWHAG, ATP5PD, DUOX1, MT-CO2, EIF5, SEPTIN7, ATP1B1, SERPINH1, CAT, BSG, NPM3, NUP214, PPIG, PIR, HSD17B4, SARNP, HNRNPA0, SEC13, FKBP1A, GSTO1, TRIP10, CIRBP, NIPSNAP1, HP1BP3, AP2M1, CD46, ALPP, HTATSF1, RPL24, EIF6, PPM1G, LDHB, SOX15, RRAS2, SLC44A1, MCM5, ARPC5, MINK1, PPP2R1A, ALDOA, TIPRL, SSR4, ABCD3, CNOT12, VRK1, NDUFB10, TRIM28, PCNA, LGALS3, NARS1, TOMM70, SLC25A24, PDLIM4, HSP90AA1, EEF2, PPFIA1, EDC4, HSD17B10, CIAO2B, PSMD9, TSPO, ACOT9, SRSF3, DDB1, STIP1, TRMT10C, SRP14, CASK, ITGB6, JUP, RANGAP1, LIMS1, EEF1G, CYCS, MYCBP, CBX3, RPL10A, CNP, NHSL3, MBNL1, CYB5A, RUVBL1, RAE1, SEC24C, NRBP1, NHERF1, TUBA1B, PPP1R13L, ATP6V1G1, STAT1, EIF3F, DLST, PSMC3, SNRPA1, ANXA3, ATP2B1, ILK, NANS, LMNB2, TUBB4B, PPIA, MCM6, ANP32B, FBL, PTGES3, SRSF11, PSMB1, ALDH9A1, PKP3, SNX5, CHCHD3, CAV1, IQGAP1, SLC27A3, SEC16A, HIBCH, DARS1, UQCRC1, NONO, ELAVL1, GNAQ, RDH11, VPS26A, OCIAD2, SNX6, CCT2, CAPRIN1, CISD1, SEC62, SRRT, SERPINB13, GSN, PXN, PSMD11, COPZ1, PUF60, GALNT3, SORD, TMED10, APOBEC3C, CLIC4, NDUFV2, HMGA1, CBR1, SNX12, PGK1, FKBP8, RNPEP, AGPS, MIA3, CCAR2, SPATS2L, ANXA5, ITPA, FUS, RUVBL2, PPID, BOLA2, RCN2, HNRNPDL, YBX1, WARS1, NDUFB5, ALDH18A1, WDR77, GSK3B, RPL9, FLII, PLOD1, NDUFAF4, YARS1, NOP2, BID, ECH1, LAMB3, SUGT1, RAD50, SEC61B, TOM1L2, SEPTIN9, MTCH2, EHD4, TMPO, PSMA6, PSME1, UACA, VAPA, EEF1B2, C1QBP, ACTR2, PSMF1, ANP32A, MUC4, ZNF185, EML4, UPF1, RTCB, SACK1B, SAMD9, NEDD8, S100A6, STK24, EXOC4, TRIM25, SEPTIN11, ATAD3B, CTSH, LSG1, MTDH, CDC37, API5, RPL7, PFN1, CYB5R3, AFG3L2, PURA, CPNE1, ABCE1, RHOG, G6PD, SYNCRIP, RPL6, COPG2, DIAPH1, ADAM9, UNC45A, SRSF2, RPL27, DUT, LLGL2, SMC2, MBOAT7, PRKCSH, RSU1, IMPDH2, SEC22B, GRB7, TXNL1, EIF3J, SEPTIN8, PDHB, APEX1, NOB1, MRPL38, SBDS, TP53, ATXN10, KIAA1217, TECR, CAPZB, DNM2, VCP, KRT9, CHORDC1, HYOU1, SH3GL1, SLFN5, RPS4X, FXYD3, RAP1B, MYO6, SLC25A11, NDUFA2, CTNND1, ARF5, TJP1, GOLGA2, RPA2, PKN2, BPNT1, MAPRE1, PDLIM1, PRDX5, ACAT2, GNAI2, EIF2A, CAPG, B2M, CCT4, LRRC8A, GIPC1, HNRNPD, LRRFIP1, PCBP2, TBCA, ESYT1, TNFAIP2, S100A11, TIMM13, CKAP5, SWAP70, PDIA3, PCBP1, COX6A1, SERPINB2, TRAP1, UFC1, SRSF6, WBP11, LUC7L2, DDOST, DHX9, BCL2L13, LYN, H1-4, TACSTD2, PACSIN3, CAPZA2, PNPT1, OGDH, TUFM, DNAJC7, NUCLEOLIN, PKM, SF3A1, ATAD3A, TSG101, CDH3, KTN1, GOT2, RMDN1, RNH1, ECI1, GNG10, DAZAP1, OPA1, RPS21, SPINT1, HINT1, NDUFS1, PSMD7, KIF5B, NDUFB8, GOLGA5, DSG2, CSTF2, RPL23A, NDUFAF2, RPS12, SLC27A2, VASP, PSMB9, STXBP3, DNAJB1, FARSB, PSMB3, RCC2, TIMM9, PAFAH1B2, CTSD, S100A2, BZW2, UMPS, PDLIM7, PHB1, PDCD6, TSLIG3B, SCEL, PSMC2, MRTO4, DARS2, YBX3, UGP2, RPL18A, LGALS1, NOLC1, GET3, CRYZ, PRDX3, AHNAK, MTHFD1, PARP1, RPL32, TBL2, MARK2, HLA-C, KRT18, COTL1, GOT1, PSMB4, AKR1A1, TIMM44, HNRNPK, ATP1B3, UQCRB, ESRP1, PSMA5, DBNL, GSTK1, G3BP2, EXOSC6, VAT1, LARS1, GNAI3, RPS3, ALDH7A1, AHSA1, IDH1, MT-ATP8, EIF3A, RPS5, GNA13, CNBP, KGD4, STRAP, NPM1, SLC35F6, RPS8, GLRX3, ABCF1, SLC7A5, HDLBP, NACA, COPS2, STX4, CELF1, SCRIB, DNAJA1, EIF2B3, PURB, HTATIP2, PPA1, LDHA, XRCC5, TOMM22, RMDN3, SLC25A5, HACL2, RPS9, VPS18, ABI1, SLC25A1, SRP68, EPPK1, PIN4, EPRS1, MRPS9, RPS25, ANXA11, ATP5F1B, RPL15, KHDRBS1, FKBP2, FAF2, MPP7, RBBP7, ATP2B4, EPHB2, PLOD3, DYNC1I2, SLC2A1, AK1, HNRNPM, ATP5ME, PCDH1, CDK5RAP3, ATL2, S100A14, DDX5, RPS2, ATG3, LMAN2, ATP6V0D1, FMR1, AIMP1, SLC7A1, TXNDC5, PSMC5, IGF2BP2, LARP1, MCM4, FLNB, VPS11, METAP1, SEC23B, SNRPF, VAMP3, PFDN6, HNRNPAB, NFKB1, HGS, EIF3B, HK1, FKBP3, CYB5R1, LIMA1, SNU13, MDH2, UQCRC2, NAT10, H1-10, RPRD1B, CDK1, SFXN1, MICALL1, MCM7, TMSB4X, RPL27A, TXNDC17, ENO1, ZW10, ITGB1, SERPINB6, RAB1A, IPO5, FLOT1, COX7A2, DDX21, PLXNB2, TPM4, EPB41L1, AK4, MEAK7, PRKDC, COX6C, TALDO1, PAK2, SFPQ, HNRNPU, PDLIM2, ALDH3A1, DDX42, BCLAF1, FEN1, ACADM, VDAC2, MPRIP, DYNC1LI1, PRDX4, UGGT1, ARF1, DLG1, RTRAF, ADPGK, CANX, UCHL5, KRT4, TCP1, GCN1, SURF4, NASP, ARF6, CRABP2, COLGALT1, NUDT21, ANXA4, NSFL1C, H4C1, DYNC1H1, PRPF6, PAICS, SLK, BCAP31, ACAD9, SNRPE, PTK7, CLIC1, RALB, PMPCA, TCERG1, TNS3, MARCKS, RPS15A, PAFAH1B1, TMOD3, PSMB5, LAMP2, H1-0, GPRC5A, ARPC1A, MRPL4, SUPT16H, EZR, VAPB, PTPN1, CTNNA2, CDH1, AGFG1, RPL11, MLEC, ADIRF, SCAMP3, ACTG1, PSME2, OAS3, PSMC6, PSMC1, SRRM2, HNRNPH3, PHLDA3, COPS3, YWHAH, FH, SYK, HADHB, TRIOBP, RANBP2, MATR3, EMC7, CAVIN1, TFG, SLIRP, FUBP3, LSR, MCM3, XPO5, PDCD6IP, LAD1, RALY, AFAP1L2, NUCB1, PPP5C, LRRC59, RPL22, MIX23, DDX1, DTX3L, RPS10, HNRNPH1, PA2G4, GTF2F1, LIN7C, NDUFA10, RPL29, PRDX1, TOR1AIP1, LGALS3BP, CAD, APOA1, ERLIN2, CTNNB1, TMED9, KHSRP, NUDC, PSME3, TUBA1C, SNRPC, PARP4, EIF1, DSTN, MRPS22, SHC1, SND1, RAB10, CALU, TRIM29, RPS20, RAB2A, ADAM10, DHX29, EIF3L, GLUL, RARS1, DCTN1, PGD, SPCS2, MRPL28, HSPH1, HAT1, NDUFS3, KARS1, MYO1B, SUCLA2, SLC16A1, RPL8, ETFA, SNAP23, DEK, CHP1, SERPINB1, SH3GLB2, SEC23A, UBTF, DDRGK1, ACTL6A, VCL, PICALM, LRRC47, LPCAT4, TWF1, BAX, NUCKS1
Column: mmc3.xlsx-Control_replicate_1-Unnamed_2; mmc3.xlsx-Control_replicate_2-Unnamed_2; mmc3.xlsx-Control_replicate_3-Unnamed_2; mmc3.xlsx-Control_replicate_4-Unnamed_2; mmc3.xlsx-Control_replicate_5-Unnamed_2; and 5 more
Caption: the final imputed subcellular maps of control and irradiated samples, respectively. Data S1 and **S2**  Data S2. Filtered and imputed label-free quantification, related to Figures 1 and 2Filtered and imputed label-free quantification of proteins across organelle fractions

Genes (1086): UBAP2L, ACO2, CTNND1, FXYD3, LRRC8A, PDIA4, NDUFA13, ARPC1B, MCM5, HIBCH, BUB3, BAIAP2L1, STIM1, RPS9, HYOU1, HDHD5, MYH9, SFXN1, RAB2A, TSPO, TMED7, MRPL17, CD109, UBXN4, RARS1, NCSTN, COX5A, PLSCR1, EPS8, KPNB1, ACTG1, NPC1, PKM, NACA, SCRIB, PABPC1, KIF5B, CAND1, ACOX1, GLG1, NDUFA9, STXBP3, IVL, SAMM50, HSPA4, UTRN, UACA, CASK, MRPS21, EHD2, PLOD3, RAB21, RPN2, MANF, FASN, RPS15A, CAT, SEC63, RAB5C, CYCS, VAPB, MOGS, PDIA3, LMAN2, RAP2B, EIF3L, H4C1, FKBP9, TOMM70, SNRPD2, EEF1G, SLC25A1, PHB1, ACSL3, MCCC2, NUCLEOLIN, GANAB, PROCR, RMDN1, SRSF6, YBX1, PACSIN3, BCAM, TNFAIP2, PVR, LDHB, CHMP4B, DECR1, TOMM22, SLC25A12, ADAM17, PPL, EZR, ACLY, BANF1, LONP1, IGSF3, CLTC, SPRYD4, ATP2B1, ERP44, EMD, RALY, ADAM10, MRPL13, NDUFS3, AGPS, DARS2, TRA2B, MARK2, EMC1, G3BP1, SOD2, PCDH1, ERAP1, PSMC2, DYNLL1, CDH13, PTPRK, PRDX2, SDHA, MCCC1, ATP5F1A, BAIAP2, ACAA1, ALDOA, ATP5MF, CYB5A, ATP5PO, ARPC5L, PTPRS, SLC16A1, DDR1, EEF1B2, RPL6, HNRNPF, ACTN4, PGAM5, HSP90AA1, MSN, CFL1, ARPC2, PGK1, TRMT10C, CANX, RPL3, ILF3, MRPL28, ATP1B1, GOT2, DPM1, HSPA5, SFPQ, MRPL14, STT3A, CNN2, TMEM126A, TMED10, RRBP1, ALDH2, CAVIN3, BCLAF1, KIAA1671, TUBB4B, RPLP2, CCT7, RPL7A, COASY, NCKAP1, PPIF, NDUFV1, PRDX4, FAF2, FEN1, PFN1, RPLP1, MINK1, MYO18A, UPF1, FAU, CHCHD3, RAB38, EPCAM, ITGB1, GAPDH, ERBB2, H1-4, TUFM, MRPL55, ATP5F1B, CTSH, FUS, EPHB2, SACK1F, TARDBP, HMOX2, TPT1, M6PR, ITGA6, MCM3, ASPH, LGALS3BP, PYGL, ACAD9, COPA, COX7A2, LSR, ERBIN, CDC37, RPL8, RPL38, PNPT1, YBX3, COX6C, PI4K2A, AIFM1, SQOR, APMAP, TSPAN15, RPS23, RCN1, DLG1, PTPN1, LMO7, TOMM40, CKMT1A, NIPSNAP1, CTSB, WDR1, TPM3, SSR4, OGDH, CAPZB, RAB13, SDCBP, HNRNPA2B1, ATP5F1C, NASP, DSP, HNRNPC, NME2, H1-5, RPS20, CCT4, CROT, TSFM, SNRNP70, JUP, HSPE1, G6PD, SPCS1, HLA-C, MYO6, VDAC3, HNRNPL, PFKP, HDGF, VPS35, ABCB6, LUC7L2, ITGB6, SPINT1, HNRNPD, RPS17, H1-2, RPL5, LLGL2, CTNNA2, NNT, PPP2R1A, SLC1A4, VANGL1, MAPRE1, SSBP1, NUCB1, VCP, HLA-B, PSAP, RPL31, AFG3L2, SNRPD3, MRPL41, TUBA1B, MARCKSL1, SLC9A1, YWHAB, PSME2, MGST3, MYO1C, SEC61B, TOR1AIP2, CNP, EIF4A1, EPB41L1, SRPRB, KHSRP, MPZL1, CDCP1, EEF1D, SCFD1, CAPG, IARS2, FDXR, DYNC1H1, EDF1, VWA8, MRPL48, MLEC, TACSTD2, HRAS, LAD1, SGPL1, SEPTIN8, TAPBP, COPB1, SLC3A2, GNA13, RPL19, FUBP3, SNRPA, LIN7C, DDX5, NSUN2, SF3A1, CELSR1, RALA, TMSB4X, VASP, RAP1B, LASP1, MISP, RPL7, TXNDC5, NPTN, SPCS2, TXN, EPPK1, RTCB, TPI1, MRPL37, IGF2BP3, ABCC1, TMPRSS4, CD44, MDH2, FH, DNAJC11, GSTP1, LAMB2, RPS18, IARS1, SLC1A5, AIMP1, DHRS4, TPP1, MRPL47, ALDH1A3, CYB5B, NDUFS2, FAR1, UGGT1, PPIB, SERPINH1, ANO1, RPL32, ZC3HAV1, PIGK, U2AF1, DUT, FAM120A, SRC, PTGFRN, TKT, EFHD2, S100A14, KARS1, SLC27A3, AGR2, SURF1, LSS, THEM6, MAP4K4, ADRM1, GSTK1, PRDX1, THRAP3, ST14, ETFB, GPI, TCP1, APEX1, NIPSNAP2, PRDX5, NUP155, LRP1, ARPC1A, ATP6V0A1, PMPCB, RPL14, GSN, SF3B2, CPNE3, NHSL3, GPD2, SPTAN1, SAMD9, PKP2, EHD1, RACK1, RAN, ALDH4A1, GNAI3, HM13, STOML2, RPL27, NDUFB3, UQCRC1, SRSF7, PCBP1, CYRIB, SLC12A6, ENO1, RMDN3, ATP6V1B2, SNAP23, DSTN, NDUFA5, ACOT9, RPS13, PITRM1, PDIA6, MAVS, MRPS7, SEPTIN11, GDI2, MYO1D, FLOT1, GPRC5A, PRNP, HNRNPK, TUBA4A, RAB25, SMC2, ACADM, UQCRB, GALNT7, STXBP2, EIF2S1, EVPL, UQCRC2, YWHAH, MTCH2, SRSF1, RDX, MRPL16, ATAD3B, PSMA1, EMC7, SEC22B, EGFR, MRPL1, PICALM, TPM4, CORO1C, MRPS5, PSMA7, CAPZA2, CPOX, CYFIP1, PLCB3, DDX17, MYL6, YWHAZ, DNAJC5, SSR1, GNAQ, NDUFV2, MRPL46, SEPTIN10, SEPTIN9, RAB1B, MYOF, SPTBN1, PKP3, CDC42, EFTUD2, ERLIN1, CTNNA1, MCM2, HADHA, LETM1, RPS10, NSF, RPL28, DNAJB1, MCM7, MBOAT7, MCM4, DHCR7, MRPL38, RPS4X, FUBP1, RPS2, TXNDC12, TXNL1, COBLL1, CTTN, GNG12, RPS25, ANXA1, MYO1B, ANXA11, UQCRH, MMP14, NECTIN2, LYN, SEC11A, OCLN, PTMA, RPS3A, RUVBL1, YWHAQ, VARS1, EIF2S2, SYNJ2BP, DSG2, SLC7A5, RAB22A, POLDIP2, SLC25A24, CLPX, IVD, HEXB, SORD, COXFA4, HINT2, FKBP2, GNB1, RALB, IDH3G, HLA-F, ANXA8, FLNB, PRDX6, CKAP4, AK3, VAMP3, COX4I1, XRCC6, FAHD1, ADAM9, AHNAK2, PPIA, DAG1, TM9SF2, CPT2, RHOG, LIMA1, SLC27A4, SF1, CTSD, DLST, CAPRIN1, PTGES2, ALDOC, DSC2, RPL13, HSP90B1, NDUFA6, STX7, ANO6, TM9SF4, SUCLG1, LRPPRC, AHNAK, ENAH, LGALS3, MRPL50, ABCD3, PDAP1, NDUFB4, GRSF1, MPRIP, FLNA, ZYX, MRRF, SCO1, RPL9, RUVBL2, PPP1CA, SUMF2, TMCO1, VAT1, PTPRA, PDHA1, RAB1A, DNAJB11, RPL15, CAV1, ALDH7A1, DBT, ACTR3, VDAC1, CNPY2, PRKCSH, IMMT, COLGALT1, CACYBP, OPA1, MIPEP, B2M, OCIAD1, TAP2, HCCS, ACTR2, FARSA, PCYOX1, EIF4H, NECTIN4, YWHAG, H1-10, RAB14, CBX3, RBBP7, ALDH3A2, GMPS, GNAI2, SCEL, RPS8, PSMC5, CAVIN1, FLOT2, PRKDC, RCN2, RPS11, TJP2, CTNNB1, LAMP2, AK2, RAD23B, CPT1A, MRPL15, LAMA5, BCAP31, DAZAP1, RP2, MAOA, CDH1, RPL10A, FASTKD4, GPNMB, SCP2, BCL2L13, PLCD3, HSD17B10, TRIM29, GNB2, SPTLC1, ASS1, DARS1, TMEM109, PPA2, CCT5, ME2, TFAM, FAT2, TMPO, LAMC1, SNTB2, SRSF3, MRPL49, DUOX1, TMEM41B, HSPA8, HNRNPM, NDUFB5, PKP1, MRPS35, ACADVL, ACAT1, SND1, SNRNP200, ECH1, PTK7, SLC25A10, STX4, CD46, KRAS, NHERF1, EBP, LYPD3, RPL12, ATP6V1A, NDUFB8, IFI16, PGD, SSRP1, DDRGK1, PLS3, EIF5B, TJP1, IGF1R, PSME3, EIF4G1, SLC25A13, ARL6IP5, RPS16, RAB10, EMC2, CCT3, PPP1R18, MFF, ATP5MG, COPB2, EIF3A, EHD4, RPL35A, CNTN1, PMPCA, NDUFS5, ATP5PB, GBA1, SLC2A1, NDUFS1, NARS1, RPA1, SRP14, SFN, HSPD1, SACK1H, LRRC59, MRPS18B, SCPEP1, TIMM10, SHMT2, CYC1, P4HA1, RRAS, AP2A1, OCIAD2, XRCC5, TACO1, PTBP1, NDUFB7, EPS8L2, PRXL2A, UBA1, C1QBP, DDX1, PLOD1, MTHFD1, GPC1, CAPZA1, MRPS23, MRPL45, RPS19, C1orf116, INF2, SLC25A3, FSCN1, TMEM43, ATAD3A, PDCD4, MRPS28, TMED9, SVIL, PODXL, ECI1, RTN4, EIF6, GCN1, ARPC3, PSMC1, SLC25A6, TRAP1, UNC5B, KRT18, NPM1, HSD17B4, CELSR2, CALR, CSNK1A1, MRPL40, PCBP2, MTX1, MRPL44, SQSTM1, CAST, MATR3, SRSF2, RPS12, TPD52L2, HSDL2, DYNC1LI2, PRDX3, P4HB, NIBAN1, AK4, PDHB, PSMA2, MIX23, GLS, CARS2, COPZ1, TIMM9, NDUFA8, ALCAM, PCK2, MRPS9, OAT, C6orf132, ATP1B3, TRIM28, CCAR2, COX5B, FAM162A, MAP4, TST, IDH3A, LDHA, CD276, CTSA, LAMP1, ESYT1, MT-CO2, SLC7A1, SSB, GNAS, ATP5ME, ATP5PD, SLC12A2, RPS21, CS, NONO, PLXNA2, NUCB2, S100A11, DDX39B, RAB35, EIF3B, ATP2B4, LPCAT2, DBNL, MYDGF, SERBP1, SERPINB5, COQ9, PGAM1, ITGA3, TMX2, UFL1, DLD, HADHB, TAP1, NCLN, NDUFS6, ACTN1, HSPH1, ATP1A1, MVP, PHB2, COX6B1, SLC44A1, RNH1, SLIRP, CDH3, SCARB2, RPL23A, PHGDH, ALPP, PARP1, AP2M1, SEPTIN7, SFXN3, NDUFB10, LRPAP1, NAP1L4, NIBAN2, RPL29, VDAC2, FKBP4, LAMTOR1, NOMO1, OSBPL8, SDHB, CCT6A, SUCLA2, TGM1, ZDHHC5, TPR, DSC3, RDH11, ADAM15, TAGLN2, GFM1, HNRNPU, RPL11, DSG3, ARCN1, RAB6A, RPL35, TFRC, MRPS31, CCT8, DHX9, TUBB, DDOST, HSD17B12, MPP7, GRPEL1, SUCLG2, DDX6, SURF4, VAMP8, CHP1, HLA-A, RBM25, CALU, PLP2, TIMM44, HDLBP, F11R, LGALS8, GALNT3, HMGB1, RPL4, CLIC1, PLXNA1, HK1, GNA11, STIP1, PLXNB2, COA3, TMOD3, ABI1, APOL2, TECR, PDLIM1, PML, COL17A1, RAB8A, HADH, AHCY, TIMM13, ZMPSTE24, ITGAV, RPN1, CYB5R3, PLIN3, ECSIT, CD47, MRPL4, RPS14, PPT1, LMNA, FAM3C, CTNNBL1, SLC25A5, PDP1, MCM6, ATP5PF, RPSA, GALNT2, ATP2A2, ATP5F1D, SEC23A, RPL24, ARF6, AP2B1, ARPC4, MRPL24, RPS24, S100A10, SYNCRIP, EPHB3, MRPL12, BASP1, NECTIN1, ITGB4, IQGAP1, ITGA2, CISD1, NDUFB9, PA2G4, ETFA, SDF4, MPZL2, DLAT, RPL10, YWHAE, NDUFS8, IDH3B, FERMT1, CYB5R1, EIF4B, EEF2, KGD4, PLEC, RPS28, STAU1, CCT2, RPS6, MGME1, GCSH, CNOT12, ETHE1, FKBP8, FKBP3, CLINT1, EPRS1, ALDH18A1, MARCKS, GRN, CXADR, HSP90AB1, UQCR10, SUPT16H, NDUFA10, RPL21, IDH1, TMEM165, HNRNPH2, MT-CO3, TIMM50, PCNA, EIF4A3, MYH14, CORO1B, MRPL19, COPG1, PROM2, IDH2, KTN1, ECHS1, RPL27A, ZNF185, CD59, RPS3, RPL18, LRRC1, RPL30, TMX1, PSMA6, MESD, S100A16, NPC2, ERP29, HACD3, SLC44A2, TALDO1, FARSB, RPL34, MRPS22, HMGA1, KIAA1217, RPL17, HSPA9, ATL3, ERO1A, HIBADH, IMPDH2, SLC25A11, H1-0, RRAS2, HNRNPH1, PSMC4, VAPA, PRPF8, LLGL1, L2HGDH, CD9, RAB7A, LMAN1, HSPB1, EPB41L2, PSME1, MTDH, LARS1, EWSR1, NDUFA2, CD58, MRPS27, MYADM, BSG, RPS7, NSDHL
Column: mmc8.xlsx-LFQ_and_t-test_data-Gene_names
Caption: This data set and the enrichment analysis of differentially abundant proteins are provided in **Data S7**  Data S7. Label-free quantification of whole-cell lysates, related to Figure 8Label-free quantification data and statistical analysis of whole-cell lysates obtained from irradiated and control HaCaT cells 1h30 after exposure to UVA

Paper: PMC8971936 (part 2 of 2)
